Paper: PMC8252845 (part 40 of 57)
Gene lists read by software from the paper's tables and supplementary files (Rummagene). Names were converted to human gene symbols, whatever the organism studied; row order is not kept.

Column: mmc5.xlsx-TotalGO-Unnamed_376
Caption: Multimedia component 5
Genes (172): HDAC8, ERBB4, CTNNB1, XRCC5, SMAD3, ITGA6, FASLG, IGF2BP2, RHOA, REPIN1, JARID2, SMAD1, JUNB, WNK1, BRCA2, LOXL2, ALPK2, HNRNPA1, EGFR, ACSL1, BCL11A, PTGER4, TACC1, MMP3, FGFR1, ILK, FGFR2, BTK, PSAP, CASP8, IRS1, CREG1, DTL, SOX7, FOXO3, PTCH1, DMD, SMAD5, IL17A, PPARA, CIAPIN1, ABL1, ELF5, FASN, RNASEL, CCNG1, MECP2, FBXO31, DIO1, NRP2, PIAS3, ABCC2, FGG, VEGFA, FGF8, ATAD2, TCF4, ETS2, MAP3K9, STAT5B, SLIT3, CACNB3, CDH2, SAP30L, RHOC, FKBP1B, CHD4, FGB, BTRC, SEMA4D, YAP1, ANK3, TFAP2A, RPS7, LIN28B, SCAI, CXCL2, SKI, TRAF3, PIM1, AXIN2, GSTP1, TCF7, TXNIP, XRCC2, PRKCB, PDGFC, TNFRSF10B, PDCD10, TRIM8, ANXA1, TERF1, TRPS1, RTN4, SREBF1, PRKCE, MCM8, BCL2, ONECUT2, FOXC1, HDAC9, PRKCD, PTX3, AR, SDCBP2, RAB13, CARD10, PDGFA, HNRNPA3, ANXA2, PLAUR, LIN28A, IGFBP3, E2F2, SND1, PIK3CB, SYNCRIP, VSNL1, AURKB, TNFRSF12A, CCN2, SYK, BCL2L11, GLI3, PIM3, ESR1, IGF1, TCF12, PICALM, BMPR2, NCOA1, ATR, ETS1, MTOR, EI24, LGALS9, SLC11A2, RAB12, KLK6, FOXP3, HSPA8, MYC, NR2E1, CCL20, SRC, PAX6, JUN, NR4A2, RBBP8, MTDH, MALT1, TLE4, AXL, FZD5, RPTOR, RBL1, HDGF, AKT1, PAK2, RUNX1, ERBB2, ERN1, KLF6, PTGS2, S100A9, SIRT6, NR4A3, CDC42, PTTG1, PRKD1, PTPN11, ARNT

Column: mmc5.xlsx-TotalGO-Unnamed_377
Caption: Multimedia component 5
Genes (180): INSIG1, TGIF2, DAPK1, KLF13, TP53INP1, BMP2, MTPN, ALDH5A1, FGFR2, YAP1, ETS1, HSPG2, PSAP, BECN1, DET1, HDAC8, MRPL18, RTN4, COL4A1, IFNAR1, ESR2, POU2F1, FMR1, FZD7, BASP1, RASAL2, ABL2, MTSS1, TOPORS, SDC1, SMARCD1, WNT4, PRDM1, UHRF1, TTK, MYL9, SFPQ, TGFBR2, FASLG, ARHGEF2, PROS1, HDAC1, DVL1, FZD6, CXCR2, C1QTNF9, NRF1, PSME3, ING5, SATB2, ANGPTL4, MN1, FOS, IL13, DDIT4, NEDD4L, PURA, CTNNB1, MTDH, TET1, PLS1, NPNT, DDR1, AKT1, DR1, CREB1, TNFSF11, PRKAR1A, IFNB1, DOCK5, CRTC1, ZNF652, AR, PAM, IGF1, IRF2, PA2G4, PDE4B, ILF3, ZIC3, CXCL5, BMP7, DCUN1D2, CDK16, IL6, NR2E1, PPARA, SNCA, ROCK1, BMI1, HNRNPK, PTP4A3, TFAM, MYC, RET, PPIB, ADAMTS9, MYCN, RAC1, CEBPB, ACSL1, PTK2, DIO1, STAT1, COL4A2, ZNF248, CDKN2B, SLC31A1, MAPK8, RUNX2, PDHA1, PCGF2, ARHGAP19, MGMT, FOXM1, SRC, TSEN15, HDGF, YWHAZ, TGFB2, NR4A2, CYP2U1, CDK1, PIAS3, FOXG1, PRDX6, CDX2, CREBZF, GADD45A, SFRP4, MTA1, YOD1, TDG, NOD2, PRKAA1, FSCN1, RXRA, NFIB, KDM2B, MAPK7, TRIM24, OSBPL6, ZNF493, VEGFC, ILF2, GPR85, INPP5A, FGFR3, SPRY2, BRMS1, VSNL1, OTUD7B, CDKN1C, GPD1, PTGER4, PBX1, ESR1, SET, PCBP2, DEFB4A, PRKCD, ING4, MAPK9, SMAD4, HSF2, BMF, GATA6, ITGB3, CASP3, TCF4, MMP1, FCGR2B, MYBL1, PAK2, FOXO3, CAV1, WNK1, ERCC2, ACVR1B, SMARCA4

Column: mmc5.xlsx-TotalGO-Unnamed_378
Caption: Multimedia component 5
Genes (183): MEN1, IL6, ITGB1, ABL2, PDLIM5, SETD2, QKI, BCL10, MRPS27, SMAD4, PPIC, MAP3K7, FXN, CLU, SPRED2, IRS2, ZNF652, SOCS4, COL5A2, ECM1, TFEB, RARB, POLD1, RERE, PRKCE, ETS1, ALOX5, IGF2BP1, TERF1, VLDLR, PTTG1, NEDD4L, NFYC, BCAR1, TOPORS, ERBB4, HNRNPA1, ELF5, ZBTB4, EYA1, SOX2, KLF6, DUSP10, CD274, FEN1, IRF2, CAV1, ZEB2, NPC1, NR4A2, CENPF, PIK3CD, MEF2C, MECP2, LCOR, PTPRO, ACTB, NTF3, DNAJA4, TGFBR2, AIP, GLI3, BDNF, RBL1, SDC4, ATF3, PIK3R1, PA2G4, BIRC5, NFATC3, IMPDH1, PTGER4, PDCD10, FOXO3, CCN2, SNCA, RAB14, CTNND1, PTPRD, ZNF217, MN1, TLE4, MTDH, UBE2I, TCF21, NET1, HDAC2, SP7, DYRK1A, PTPRF, INSIG1, DLC1, SMC1A, TRIM8, SPRY4, AXL, HNRNPA3, ZFP36, CRKL, MTSS1, IRF4, INPP5J, CHUK, ZFYVE9, SFRP4, CPEB3, KDM2B, TDG, LRRFIP1, GPC3, YWHAG, HDAC8, ACTG1, ITGA5, PIK3CG, ADAR, RASSF5, PROP1, MT-CO2, SMAD3, ETV1, SOD1, ELF4, ZFPM2, BGLAP, KDM3A, PLXNB1, PIAS3, SLIT3, BRCA1, GSTP1, CDKN1C, SHC1, TGM2, NKIRAS2, FASLG, CXCL12, PRKCB, PLK1, NTRK2, CARD11, TMED7, RORC, HUWE1, NR0B1, NKX3-1, RPS6KA4, PIK3C2B, IFITM5, TRAF6, TET1, STAT1, ITCH, CDKN2A, SUFU, TAF9B, LGALS9, NRF1, PIM3, ITPR1, PLAUR, CCR1, CDH5, MTAP, SMAD1, LATS2, CLTC, ADAM12, DMD, PER1, MYC, STAT5A, ABCA1, CSF1R, DRD1, MAP2K1, MTOR, DKK1, COL1A2, CXCR4, RPS7, PCK1, SPP1

Column: mmc5.xlsx-TotalGO-Unnamed_379
Caption: Multimedia component 5
Genes (178): ARNT, FGA, SNCA, HOXA1, PAX3, CDKN2B, TDG, PICALM, WNK1, JMY, CUL5, TFAM, RBL1, CENPF, JUNB, CRTC1, PCNA, HTR3E, CDK1, LDHB, IKBKE, BDNF, BMP7, H2AX, COPS8, TLR4, DKK1, SNX6, HDAC6, BGLAP, PPARG, JAK3, E2F5, TYMS, CREB1, MMP14, CXCL12, KLF13, NRF1, AGTR1, PTP4A3, HSPA8, PTK2B, IGF2, PDCD4, SRC, PTPN14, MMP16, LAMP1, KDM3A, KSR1, PRDM1, FOXC1, PTTG1, HSPG2, IRAK1, IL10, ACTR2, NAIP, IGF2BP2, HNRNPA1, PRDX6, LIN28B, PRKCB, PROP1, SERPINB5, SOX2, BECN1, CASP3, ANGPTL4, STAT6, CAMK2D, UBE2A, GATA3, S100A8, KLF12, SIRT6, PTCH1, MEF2C, PA2G4, RAD21, NR4A3, KLF15, FGFR3, SPRY4, RAD51, SPRY1, SYCP1, POU4F2, TGIF2, MAP3K5, NTRK3, BRD7, PKN2, ITGA6, NR1H3, EMP3, SPIN1, CACNB2, FRAT1, BUB1, LGALS9, EIF4G1, ADCY6, EZH2, ILF2, FOXM1, TOMM20, PPM1A, CDC25A, ATF6, NCOR2, ITGB1, PPIC, SDCBP2, RHOBTB1, WWC1, MTPN, TNFRSF10B, SOD2, ANO1, IL34, CLU, KDM5B, INPP5J, MYLK, AMD1, FADD, S1PR1, FOS, SREBF1, FUT8, BMI1, BRMS1, RELA, YWHAG, DMD, IFI27, BRPF3, NEO1, SETD2, GIT1, NOTCH1, MYB, WEE1, INSIG1, TNK2, GRB10, STK4, SOCS2, TP53, UHRF1, PCBP1, ADAM9, CEMIP, OXTR, IFNGR1, CXCR4, WNT1, BCL11A, SPRY2, ADAR, ESR1, RBBP8, SMURF1, CAV1, GRB2, HMGB1, XRCC2, HOXB3, CDX2, TRIM68, ZEB1, YES1, NFIA, HK2, TGFBR1, HDAC2

Column: mmc5.xlsx-TotalGO-Unnamed_380
Caption: Multimedia component 5
Genes (175): BTRC, SLC11A2, THSD7A, NR4A2, PTPRF, TYMS, JUN, FCGR2B, SMN1, BAMBI, BMP1, ILF2, QKI, GRM7, CD226, STAT5A, SMAD4, ITGA11, ZNFX1, TJP1, NPNT, CEBPB, CCN2, REPIN1, DYRK1A, JUNB, PBX1, VLDLR, TNK2, NR1H4, CD276, SEMA4D, RPS7, AMFR, CTNNB1, BCL10, S100A9, CDC42, RBFOX2, RTN4, GPC3, PPP2R1B, ITGA6, XIAP, RAB11FIP2, NR4A3, PTPN14, IL12A, IKBKB, DKK1, S1PR1, TNFSF13B, NRF1, EN2, NPAS3, PAX6, OXTR, MAP2K1, SLC33A1, FOXP1, PIAS3, SPDEF, PDIA3, ELF4, DOCK5, ERBB4, DNMT1, TICAM2, SMAD1, CREB1, XRCC5, CTNNBIP1, HELLS, EGLN1, GPC5, IL6R, TIAM1, ARID1A, CCND3, TAF9B, MAPK8, TOPORS, SMAD3, NTRK3, ARHGEF2, CYP7A1, TNFAIP3, CBX4, COMMD1, HOXD8, HIF3A, BECN1, PCGF2, GPD1, TP73, PRKCD, POMC, E2F6, TRIM8, NTRK2, EDN1, KDM2A, BCL6, TRIM24, RAX, FOXN3, HMGCR, ADRB1, CDC40, MYO1D, PTEN, ADAR, RARB, NR5A2, PRKD1, CPEB1, MAP3K1, PPM1D, SETD2, EYA1, RERE, DYRK2, LIN7C, TLR4, CRTC1, CYLD, ADAM9, ABCA1, IRF5, E2F2, STAT1, PBRM1, COPS6, NFATC2IP, GLI3, MEF2A, NFIB, TNFSF12, PAK4, REST, PROX1, TXNIP, TRAF6, FAF1, NTF3, CD44, HIPK1, TRIM71, RNF183, SLC6A3, HDAC2, MAP2K3, E2F1, TET1, PCBP2, RHO, MTOR, YWHAG, IRF7, PIK3R1, TRPS1, ARHGAP5, GATA3, PADI2, MYC, CAMK2D, FGA, KBTBD2, TNF, DICER1, PTK2, TNFRSF11A, CBR4, TGIF2, IRF2

Column: mmc5.xlsx-TotalGO-Unnamed_381
Caption: Multimedia component 5
Genes (174): PSIP1, NCOA3, TRADD, STAT5A, ID1, CLOCK, MYB, CTBP1, MGMT, FBXW7, SPRY1, ULK1, PRKAA1, FEN1, TNIP2, CREB1, GPM6B, NTRK3, LOXL2, CPEB2, INPP5F, NR1I2, ATG7, KLF12, JUNB, EGLN1, ACTB, SPDEF, PTTG1, NPNT, ZNF254, CDK8, AQP4, PRKG1, COL5A2, SPP1, RET, FOXP1, NOTCH1, EIF4A1, ANAPC1, GSK3B, CEBPB, MEF2C, BCL2L1, CNR1, HSPA8, TSEN15, ADRB1, MAP2K3, MAP2K1, SLC11A2, DEFB1, CBR4, TCF12, FZD6, IRF4, FGFR1, RDX, BBC3, HOXA1, FGA, CHRM1, TNF, KIT, ERBB4, CCN1, TFRC, SKI, SOX6, PTPN2, ATAD2, BRD7, TREM2, COL3A1, SLC34A2, CDC25A, CTNND1, FZD5, COPS5, ROCK1, SEMA4D, FOXM1, NR4A2, PTGS2, TRAF6, QKI, CUL5, TAX1BP1, AXL, BMAL1, GDNF, PPP1CC, DRD1, TAF9B, EZH2, DOCK1, HAS2, RUNX1, HRAS, IKBKE, FURIN, HMGA2, EMSY, SLC2A1, LIN28A, MTDH, TRPS1, TLR4, MYBL1, HMGB1, ITGB1, PTP4A1, JUN, YWHAZ, RAB1A, ZFP36, HMGB2, SYK, NR4A3, MYCBP, CD1C, G3BP2, DTL, TP73, HOXA9, TERF1, FMR1, ARHGEF19, NR2E1, HOXD8, POR, RXRA, ATG4B, RAB13, BMP7, IRF2, KDM2B, ERBB2, FOXO1, GIT1, DUSP10, CDC14A, SYNCRIP, IGF2, NRF1, ARF4, DEDD, AXIN2, SLC1A2, ZEB1, CCDC88A, IDH1, BGLAP, CSF1, FSCN1, PAK4, CDKN2A, LAMP1, TACSTD2, CASP8AP2, CD44, BSG, MUC1, WWC1, DNM1L, DNMT1, PROP1, PTCH1, ZNF493, CAV1, BNIP3, ADCY6, E2F2

Column: mmc5.xlsx-TotalGO-Unnamed_382
Caption: Multimedia component 5
Genes (177): TCF12, BCL2L11, BCL2L1, IRF2, TSEN15, FAF1, P4HB, IRS2, TTF1, PPM1D, MAGEA2, TERT, KLF11, NUMB, PRKCZ, ESR1, POLE3, SKI, REST, HERC4, NR4A3, IMPDH1, MAPK9, PBRM1, CAPRIN1, DMD, GREM1, PCGF2, MRPL18, VLDLR, GSK3B, SMAD3, EFNA3, NLN, SMURF1, MSC, BCL10, KLF6, DUSP2, ARID1A, CCL5, MUC1, JARID2, PTPN11, TSPAN1, NOD2, PLAUR, PRKCD, MTOR, ATR, PRKACB, HPGD, FOXN3, DYRK2, ADAR, FGB, DAXX, UCP2, ATG4D, TRIM24, CDC42, CDC25A, CDKN2B, LZTS1, SPDEF, MYBL1, RUNX2, TNFRSF11A, BCL11A, S100A8, BMF, BIRC5, KREMEN2, TGFB2, LIN7C, HELLS, ROCK1, MED13, INSIG1, IGF2, HMGB1, GRM4, DMTF1, ARL15, CYP19A1, MET, SLC11A2, TNF, CDK19, TRIM71, TFAP2A, MEF2D, EYA1, MDM4, BRCA1, BTK, PTPRF, RNF2, HNRNPA3, CCL20, IGF1, PRDM1, STK11, MYB, ETS2, KLF12, HNF4G, ERCC2, TBXA2R, HMGA1, PKIA, TRAPPC2, INPP5F, ZNF561, HDAC2, E2F1, SMARCD1, TCF7L1, ZFPM2, SUZ12, CDKN2A, FOXP3, HIF1A, ITGB1, MYADM, LRIF1, HDGF, SNCA, FOXM1, COPS8, AXIN2, TGFBR1, MATR3, ADAM9, E2F2, MAP3K7, TRIM32, CASR, RAB27A, CREBZF, ESRRA, STK40, PCBP1, PRKG1, CYLD, CREB1, ADCY9, NOS3, HDAC6, LEFTY2, ZIC3, CCRL2, COL4A1, FOXO4, RAD23B, HIPK1, CHD4, IL18, CXCL10, PDLIM7, ANG, LDHA, NKX3-1, PKP4, FGFR2, SSRP1, CCN1, PRKD1, BRD7, ZNF248, GLI3, IFNAR1, PKNOX1, HIF3A, HSPB2, CENPF, RELA

Column: mmc5.xlsx-TotalGO-Unnamed_383
Caption: Multimedia component 5
Genes (171): TNFSF13, IRS2, DACT3, PTTG1, MECP2, HIF3A, SLC1A2, SMAD4, COL3A1, CYP7A1, ZFP42, PKIA, GDNF, SATB2, TRAPPC2, IGF1, IL6R, PAX3, BCL6, TGFBR2, CCL7, MTA1, NR2E1, PIK3C2B, BRD7, ACVR1B, RDX, SMARCD1, AKT1, FLI1, FBXO11, SFPQ, RAB18, PSAP, SUFU, ONECUT2, HDAC2, RPTOR, PTPN2, IFNB1, S100B, UBE2A, GPD1L, ZNF217, MAP2K3, CD24, PRKACB, S100A9, GREM1, FOXG1, PTK2, ZNF561, RPL11, ATF4, NFATC3, CAMK2D, PRKD1, NTRK2, DVL1, JMY, MAP3K7, ESR2, ABL1, EYA1, FASTK, E2F1, HAS2, FGF8, PCGF2, HMGB1, ZNF652, STAT1, RAX, ZFYVE9, PADI2, CCL5, SND1, PTPN14, ILF2, PPP2R2A, SOD1, COPS6, GNAI3, TLE4, CRIM1, LCORL, VEGFA, FOXC1, ADAM9, HDAC6, THRB, KLK10, POLD1, CDK1, IGF2BP2, SMAD5, ROBO1, CNR1, CYLD, FASN, BRCA2, PAK1, TCF7, POLE3, SFRP4, BMP1, DICER1, TFRC, RECK, IL25, PIK3CB, ARHGAP12, CARHSP1, IKBKB, SETDB1, TGFB2, WNK1, STK11, CHEK1, LIN28A, NR3C2, PAM, FKBP1B, HNF4A, CASR, MAP2K7, KLF11, FOSL1, BUB1, RERE, RHOA, ERBB4, CCN1, CXCL10, NCOA1, SLC2A4, CAPRIN1, DMTF1, CPEB3, GRIA2, MEF2A, XIAP, ALK, TOPORS, AGTR1, PBRM1, MEF2C, RUNX3, GLI3, MYADM, MTOR, RAC1, HOXA1, FGFR1, MASTL, SOD2, MET, HNF4G, SMURF1, ENG, SOX6, BMPR2, ETS1, AXIN2, HSF2, HIVEP2, PICALM, PTGER4, DUSP10, ARPC5, NRP2

Column: mmc5.xlsx-TotalGO-Unnamed_384
Caption: Multimedia component 5
Genes (166): SIX2, PGR, DIO1, DAXX, TGFB2, ARHGEF2, IL10, IL17A, ROS1, UBE2A, HPSE, KDM5B, ABCB9, LOXL2, PA2G4, RPTOR, SLC26A3, BMP2, FASLG, BRMS1, DPYD, SMAD4, CDX2, RAB13, FGFR3, ANK3, TAF9B, PPARA, POR, QKI, HIPK3, WDR37, HSPA8, ARID2, THRB, IRS1, DIRAS3, SND1, WNT4, DRD1, UPF2, BMI1, RAB1B, RHOA, PRKCH, ILK, TP73, PMEPA1, VEGFA, PRDX3, REST, DDIT4, NRP2, FZD5, HSPA1B, NTF3, ERCC2, MAPK9, KIF26B, TCF4, CDK1, ZEB2, GJA1, BMAL1, HNRNPA1, EXOSC2, ADAR, FLI1, TLE4, PIEZO1, ARHGAP12, SYCP1, ITGB1, INPP5F, COPS6, TCF7, RXRA, DMTF1, FGFR2, NTRK3, NFIB, FGFR1, HOXA9, NR1H4, STIM1, IL34, CENPF, TRIM24, EYA1, DTL, TPM1, CDC42, CERS2, SSRP1, L1CAM, NOTCH1, IGF1, ALCAM, SHC1, VIM, FOXP1, ANXA1, SPP1, PTPN1, FOXO4, TNIP2, PPARG, IFI27, FGG, MECP2, PTPN11, GCFC2, AGPAT2, ANXA2, PRKCE, EMP3, KPNA4, STAT1, RICTOR, BSG, KLF11, NR2E1, ACVR1B, LGALS9, MAP3K5, ZNF513, ZNF611, CCDC88A, AGO1, FAF1, NPAT, KBTBD2, TRPS1, FOXN3, AQP4, HMGB1, ARF4, YAP1, NPNT, UCP2, TRIM32, KLF4, PROX1, FADD, BMPR2, CRIP2, IRF5, GNAI2, MCL1, BAX, TDG, NCSTN, GNAI1, IRF9, NET1, ING5, NRAS, HELLS, PBRM1, PDGFC, NR0B1, CAV1, GRB2, ADAM9, COL4A2, TRADD

Column: mmc5.xlsx-TotalGO-Unnamed_385
Caption: Multimedia component 5
Genes (172): PTK2B, BMP6, HIPK1, PIAS3, ROBO1, HMGA2, ZNFX1, ATG4C, PTK2, NTF3, TNFSF11, MYCN, KMT5A, SMN1, BID, STOML2, TRPS1, ETS1, SLC6A3, SKI, AKT2, MUC1, MTOR, VEGFA, KCNH1, TP53INP1, HIPK3, JAK1, IL12A, ZBTB4, SNX6, GNA13, LIN7C, DAXX, DVL1, IL34, MCL1, TNFSF13, TRIM24, RPL11, MECP2, HMGCR, ERN1, SRR, COL5A1, SOCS4, FOS, PAK1, PTPN2, CACNB3, DR1, IRF4, RXRA, CASP7, SRGAP1, PTPRD, PSIP1, SOX5, MAPK9, ZNF248, TOPORS, CARD11, CLTC, E2F1, PAK4, WASF3, DNM1L, RELA, POU2F1, TF, PMEPA1, MRPL18, EPHA2, IL13, AR, RPTOR, PBRM1, ACVR1B, KDM2A, NR5A2, BCL11A, BCAR1, HNF4A, ERCC2, GADD45A, SOX7, SIVA1, PPIC, APAF1, RPS6KA4, COL4A2, ANXA1, HDAC9, KDM4A, MAPK8, ARID2, SMAD1, COL3A1, ILF2, HLA-G, LRRFIP1, NEDD4L, ANXA2, SOX6, PTPN14, ILK, MYC, FOXP1, KLF4, PLAG1, MYB, TAF9B, JARID2, HNRNPA1, AMD1, HNRNPD, PA2G4, ACSL1, SMARCA4, RASGRP1, GATA3, MEF2C, CAMK2G, ATR, GNAI3, AGO4, HOMEZ, TAX1BP1, SMURF1, TRAF6, RYR3, TNKS2, FBN1, IL10, ARF4, PROS1, CTNNBIP1, AXIN2, CDK1, DTL, IGF2BP1, ATM, PRKAA1, MEN1, RND3, CASP8, FGB, ZEB1, SH2B1, LOXL2, LHCGR, KLF6, PROX1, RAB13, ING4, BRD7, PIK3CG, NET1, CXCL12, MT-CO2, TLR3, PTPN1, IL6, DDIT4, DYRK2, STAT5B, FMR1, STAT1, DAPK3, BNIP3, FASN, METTL3

Column: mmc5.xlsx-TotalGO-Unnamed_386
Caption: Multimedia component 5
Genes (171): RAD52, PTPRO, MAP3K7, RAB24, IGF1, PRKCB, CREB5, TCF7, MEF2A, NTRK3, NEO1, DYRK2, RYR3, CDC14A, CARM1, LIMK1, CD8A, CALCR, HMGA2, SSRP1, ZNF248, BMPR1B, ZEB1, FGA, FOXO1, PRKACB, CASP8, ARHGEF19, YBX1, TFAM, NPAT, PAM, IL12A, PDGFC, EMSY, TNKS2, ZFP36, ABL2, RAD50, MDM4, HNRNPU, CLTC, FOXG1, AR, BECN1, DAPK3, MUC1, PRMT5, KDM2B, CAMK2D, RPL11, HIF1A, ABCA1, PKP4, MMP14, CDKN1C, HNF4G, PRKCZ, TACC1, COL4A1, NKX3-1, LEFTY1, HK2, DMTF1, HOXA1, BMPR2, NR1I2, TAX1BP1, PRKAA1, ESR2, MTA2, MGMT, XRCC5, VEGFC, SNAI2, PTK2B, CPEB2, WNK1, MYB, ATG16L1, ATF3, PLAG1, PSME3, GPD1, FOXO3, DAB2, CDKN1A, ARHGEF2, RUNX3, TBXT, MEF2C, MECP2, SMURF1, CD151, NRF1, KIT, JAK3, JUNB, REL, RET, MAPK7, SOCS6, ATG5, CD274, SIX2, ERBB4, NCAM1, UHRF1, PTEN, BRMS1, PTGS2, PMEPA1, SIRT6, POR, PIM1, TRPS1, GPC5, INPP5A, DDR1, LGALS9, STMN1, NR2E1, MRPL18, CXCL12, TAB3, SMARCA4, ILK, TCF21, IRS1, MMP1, PROX1, GLI3, CD44, CDX2, PRKCD, SHC1, HNF4A, SLC11A2, BMP7, BBC3, LRRFIP1, WWC1, XIAP, RELA, MICA, TRADD, AKT1, PIK3CD, SYNCRIP, FGB, MAP4K4, TAB2, HNRNPD, REG4, FMR1, PSIP1, MTOR, UBE2I, SNX6, TNF, SOCS1, HDAC6, DDIT4, PRKAR1A, HTR1B, BCL6, MAP3K12, SPRED1, ZBTB4, CDC40, ANK2

Column: mmc5.xlsx-TotalGO-Unnamed_387
Caption: Multimedia component 5
Genes (173): JUN, FAS, PLXNB1, INHBB, SSX2IP, PRKDC, TIA1, SLC39A8, SREBF1, STAT1, RHOB, FZD5, CARM1, KDM3A, TSPAN14, CCN1, ZBTB4, CHRM1, BACH1, CYLD, WWC1, HOXB3, IL13, BMPR1A, SLC26A3, BMAL1, MYADM, E2F6, SETD2, MAP3K9, BCL7A, HOXA10, ADAM12, DMD, PTK2B, BCL6, HDAC8, MAGEA2, MTDH, MALT1, KDM5B, CBR4, RAD50, IKBKB, PTGS2, ECM1, E2F2, IRAK1, MAPK8, EI24, THRB, COPS5, RNF2, RAD52, SYNCRIP, TGFBR1, ACSL4, AMFR, FGF8, COMMD1, ANG, FOXE1, BDNF, APOA5, SMAD5, FASN, MAGI2, SOX6, TBC1D8B, PKN2, NTRK3, IL17A, ATF4, DUSP2, ING4, PAM, MAP2K7, NKX3-1, MCM8, KLF4, RBAK, SMAD4, PIK3R1, IRF7, NFKBIB, ACTR2, CDC25A, SMARCA4, HRAS, DTL, SPRY2, PBRM1, ITGB1, LDLR, ITGA5, BMP7, TCEAL1, BRMS1, CIT, ATF6, FXN, RPS7, JARID2, IRF2, GPR85, LIN28B, TRIM8, NFYC, ELF5, POU4F2, PAX3, TFAP2A, EGLN1, MRE11, FOXC1, ERBB4, AR, LIMK1, ATR, SPIN1, PRKCE, MTOR, PCNA, S1PR1, TRIM24, KPNA4, AXL, CASR, STIM1, ADRB1, ARHGEF2, ATG7, ITCH, TNFRSF12A, NEO1, CREBZF, MEF2D, COL3A1, FOXM1, TAP1, SPRY3, CYP19A1, LRIF1, STAT5A, PAK1, SMC1A, GLUL, ALPK2, ABL2, PDCD10, TRPS1, NR2E1, MYC, ESRRA, BMPR2, HIF1A, SMAD1, PTEN, PAX6, FOXN3, ATG16L1, GPNMB, DAB2, GLI3, TNF, XRCC5, TBK1, MBNL3, HIF1AN, ATM, MMP9, CROT, JUNB

Column: mmc5.xlsx-TotalGO-Unnamed_388
Caption: Multimedia component 5
Genes (173): ABL1, SPHK1, TRPS1, DAPK3, STAT5A, CAV1, NR4A3, PADI2, MT-CO2, ATF4, CDKN2A, PIK3CB, CASP3, GRB2, RGS5, RNASEL, CXCR4, FOXM1, PIK3R1, SOCS3, KLF13, PTPN1, ARNT, KLF4, CTBP1, NR1I2, EIF4G1, BMP2, ITGB1, NFYC, MYCBP, HIVEP2, DEFB4A, YES1, STAT1, CDC25A, SLC11A2, PRDM1, CTNNBIP1, NAIP, HTR1B, NR4A2, ACTB, TGFA, ZNF248, HNRNPD, CD40, MBNL3, SOX2, DNAJB11, PRKDC, TACC3, ZEB1, PTTG1, ATG5, CCNE2, TBXA2R, CCN1, PPIC, FOS, MYBL1, JMY, S100A8, TRIM24, CKB, ZBTB11, NPAT, UBE2I, MRPL18, FLI1, MYD88, SIX2, PDGFC, NCOA3, ZNF561, EPHA5, SOCS2, IRF7, SNCA, NPAS3, EGLN1, RHOA, GLI3, FZD5, GREM1, MEIS1, PIK3CD, NR5A2, PPM1D, ID1, HOXA9, SNAI2, WNK1, WNT1, BCL2, PRKCE, XRCC5, COL1A2, CEBPB, LGR4, FOXC1, SKI, TJP1, CDK8, EYA1, TSPAN14, ESR2, CNR1, MAP2K7, HNRNPA3, SND1, ANXA2, RNF2, MTPN, CTNNB1, ABCA1, AKT2, ING5, RAN, PSMD9, ZNF28, YOD1, TAF9B, NTF3, RET, MMP14, JUN, KDM5B, VLDLR, HNRNPA1, BMP7, BASP1, JAZF1, ILF3, MTA2, AR, NCAM1, ILK, SRC, TRADD, TRIM32, AKT1, NCOA1, NFIB, SMURF1, SETDB1, ATG16L1, TSPYL2, ANGPTL4, HUWE1, SOX6, DUSP10, VAV3, CLOCK, HNF4G, CRKL, CCN2, RAB27A, ILF2, IRS1, BMAL1, TAB2, FGG, NR3C2, PRKCB, GNAI3, MACC1, DVL1, CARD10, QKI, SET, MYL9, TP53INP1

Column: mmc5.xlsx-TotalGO-Unnamed_389
Caption: Multimedia component 5
Genes (174): SRSF11, ITPR1, FGG, MEN1, ETV1, RORC, MEF2C, NAIP, ZNF652, GLI3, BCL2L11, TCF12, PRDX6, TXNIP, PCGF2, KSR1, SMAD5, MAP2K1, TGFBR2, SREBF1, RNF2, MAP3K7, SYK, SP7, MAPK9, CLDN1, MAP2K3, RASAL2, HAS2, NTF3, IFITM5, ARNT, CERS2, SMAD4, INPP5F, MYB, ARIH2, GATA3, ITGB1, ACKR3, PRKDC, BMPR1A, PDGFB, S100A9, CENPF, LZTS1, HELLS, TRPS1, DLL1, STK4, SRR, FASLG, HIPK3, RERE, PRKAA1, SEL1L, EIF4A2, IL17A, NR0B1, ITCH, HSPA1B, ZNF493, ANG, MAP4K4, MYL9, UBE2I, ATM, NR5A2, ERGIC3, ABL1, HOXA1, WNT4, FBXW7, COMMD1, TRADD, FOS, DVL1, TET1, MYD88, FGFR2, PKNOX1, EYA1, L1CAM, ILK, BMPR1B, PRKCZ, ACSL1, COPS8, BECN1, GSTP1, GRB2, XRCC5, TACSTD2, PIK3C2B, NR4A2, SLC2A1, ZNF561, SMN1, S1PR1, NCOA1, UBR5, PTEN, MTSS1, TGFBR1, CARD11, ELF4, ZNF28, OXTR, VEGFA, TERT, SOX6, TNFRSF12A, TNFAIP3, CD44, ITGB3, IRAK1, ZNF611, CLOCK, AURKB, JARID2, FCGR2B, NR1H4, MARF1, BAP1, THRB, ETS1, CREB1, BCL2, NLK, RET, JMY, ING4, DEDD, CDC25A, DDAH1, JUNB, OSTF1, SMURF1, PIK3CD, PSAP, PTGS2, DPYD, FASN, BRCA1, RAD21, PRDM1, EXOSC2, BIRC5, HSPG2, FLOT1, RHOA, HIVEP2, CXCR2, MED13, TAF10, ZEB1, SYNCRIP, ARPC5, ATF3, ELAVL1, HDAC2, IRF4, TRAF6, HIF3A, POMC, TSEN15, FEN1, SPHK1, MN1, AR, E2F5, AIP, BMP7, NFIB

Column: mmc5.xlsx-TotalGO-Unnamed_390
Caption: Multimedia component 5
Genes (174): HDGF, FAF1, RNASEL, SIX2, TCF12, SECISBP2, DLL1, PROP1, KSR1, ONECUT2, WNT3A, BMPR1A, BRPF3, YAP1, MEN1, PTGS2, MAP3K5, IRF4, E2F5, KCNH1, HMGA2, TCF7L1, MAP2K7, PPM1A, SUFU, CBR4, ATF4, BRD7, RNF2, SPRY1, CEBPB, ING4, FOSL1, ZNF652, PAK2, MECP2, TP53INP1, AURKB, PADI2, PPIB, ATG4A, PRKCB, EDN1, CCL20, IMPDH1, SMAD1, SMAD4, MEF2C, IFT88, AIFM3, PTPN14, KDM2A, RUNX2, INPP5F, YWHAG, FZD6, TNF, SEL1L, BMPR1B, NCSTN, SSX2IP, UBE2I, IGF2BP1, CPEB3, PRKCZ, ACVR1B, CLOCK, IKBKB, SEMA4D, BDNF, HNF4G, NR0B1, GNA13, SNAI2, HIPK1, YOD1, RAB5A, RORC, PSIP1, S100B, IRS2, MTPN, SOX5, BBC3, FSTL1, EXOSC2, CCND3, HNRNPA3, DKK1, BUB1, GLI3, LIN28B, SOX6, CAMK2D, PDCD4, FOXE1, TGM2, PICALM, PCNA, JARID2, KDM4A, CARD11, PBX2, GSTP1, OSBPL6, BTRC, CXCL10, SYCP1, KLF11, DPYSL2, ITPR1, DIRAS3, SOCS2, PTK2B, ESR1, KDM5B, UBQLN1, DYRK2, PTPN11, ULK1, FASLG, SIRT6, THRB, EGLN1, ZFPM2, NR1H4, APAF1, ATR, TNFSF11, HNRNPA1, SHC1, CTHRC1, DEFB1, IRS1, ACTR2, ARHGEF2, MTA2, EZH2, JAK3, LEFTY2, ADRB1, FOXO3, AIP, GNAI1, KMT5A, PDGFA, LCORL, POU2F1, UBR5, INSIG1, ZNF248, MTOR, IL6, LOXL2, RAB23, FOXN3, COL3A1, AKT1, PDLIM7, COPS6, CCDC88A, CDX2, FADD, TNFRSF11A, CCL7, MAGI2, DR1, CD44, RBAK, LDLR, SIAH1, MAPK8, PRKAR1A, CHUK

Column: mmc5.xlsx-TotalGO-Unnamed_391
Caption: Multimedia component 5
Genes (170): TGFBR2, CTNND1, HNRNPA1, ACSL4, HIF1A, ZNF254, NSD3, PTPN11, ZBTB4, EGLN1, RAB27A, MAF, BAX, PAX6, TNKS2, FANCA, PLK1, TLR4, TOB2, EI24, TSPYL2, CTNNB1, TERT, RTN4, SHC1, TET2, E2F6, SOX5, RNASEL, SOX7, ITGA11, HIPK1, ARL6IP5, HNRNPA3, CCN1, DYRK1A, PTK2, TRPS1, ATF3, NPNT, PBX1, RELA, IRS2, ILF2, HIPK3, TRAF6, MEPE, MAP3K12, RXRA, HTR1B, TNFAIP3, PRDX6, NOS3, FEN1, ERN1, CDX2, ESR2, ABCC2, REST, KBTBD2, HOXA9, TCF7, DTL, IRF9, ARID1A, ERBB4, LHCGR, MTPN, ZEB2, MAP3K9, CYLD, TGFB2, GNAI3, RHOB, MYC, LEFTY2, FOXO3, CRTC1, HSF2, CHUK, PIK3CG, MARF1, COPS5, NAA10, CREBZF, NR5A2, TCF21, SYK, PER1, ANXA2, ARHGEF2, ATF6, SMAD4, RAB1B, IRF7, LDLR, CYBB, ETS1, BCL11A, MTOR, PRPS1, KLK6, SH3PXD2A, SNAI2, RNF2, LOXL2, ZFP36, PIK3R1, FGA, MEN1, FOXP3, GADD45A, PTK2B, JAK1, BMP2, IFI27, HELLS, RASAL2, TNF, SKI, MAP3K1, BMF, SATB1, PAK2, TNFSF11, ESR1, CD40, MN1, FZD5, ABL1, GPC3, TRIM11, FOXE1, MAP3K7, CXCR6, SIX2, IL6, SREBF1, GLI3, YBX1, HNF4G, MAP3K14, ALCAM, CDC25A, LGR4, RORC, CRKL, PDCD4, CARHSP1, TFEB, GATA3, GRB2, NKX3-1, HK2, CCN2, YWHAG, GPD1L, DMTF1, FASN, CD226, HDAC2, KDM3A, SERPINI1, FGG, STK40, TCF4, RASSF2, NFATC2IP, EIF4G1, CEBPB

Column: mmc5.xlsx-TotalGO-Unnamed_392
Caption: Multimedia component 5
Genes (168): IRS2, MMP9, PEA15, SEL1L, TRAPPC2, CD226, FMR1, BMP2, FZD5, IFNB1, MSC, TDG, VAV3, COL5A1, FGA, ATG9A, INPP5D, CDK8, AMD1, RERE, DYRK2, GRM4, UBR5, CLU, FASN, RPS7, MTDH, MGMT, MAP2K7, ARMC2, RNASEL, ILF2, PTX3, PRKAA1, SETD2, PAX6, ATF6, NF1, ADAMTS9, SEMA4D, PRKCB, HOXA1, HIF1A, CENPF, CARD11, PPP2R5E, PPP1CC, DOCK1, FEN1, SUFU, CCN1, PBRM1, CSF1, HIVEP2, GSK3B, CTNNB1, FOXP1, STAT5B, SP7, IRF7, ITGA11, AMFR, E2F6, YWHAZ, CD24, NR4A2, FOXM1, MAP2K3, IRS1, MPL, NEFL, IKBKB, STAT6, HMGA1, CCNA2, TIA1, TNIP2, XPA, ABCC2, APP, BCL2L11, REL, ATG7, SMURF1, CCL5, KSR1, NPEPL1, DICER1, HIPK3, AXIN2, ATR, GRB2, ERCC2, FASTK, GJA1, CDKN2A, MASTL, FOXO1, MAP3K5, FOXC1, TCEAL1, FOSL1, PKIA, SLC11A2, JAK3, HSPA1B, DTL, TAB3, PIK3C2B, PPM1D, SATB1, KLF6, THRB, ANXA1, SYNCRIP, MYL9, LIN28A, MEIS1, PAK2, ZEB2, SOX6, DNM1L, KDM4A, CHD4, DEK, COL3A1, ALDH5A1, CIAPIN1, SMAD5, ROCK1, ATF3, GLUL, HNRNPK, FLI1, MAF, MYADM, XRCC2, BMAL1, SELE, PTGS2, BCL2, NPAS3, GATA3, HRAS, ARF4, NTF3, DET1, PTPN2, HUWE1, MAP3K14, SNX6, TNFSF11, DUSP10, VEGFC, CNR1, NET1, RHOA, NEO1, TAF9B, LCOR, CXCR4, AGO1, PRKCZ, RBAK, RASGRP1, PCBP1, MAP3K1, DEDD

Column: mmc5.xlsx-TotalGO-Unnamed_393
Caption: Multimedia component 5
Genes (168): E2F2, LRRFIP1, TEX261, DNMT1, TGFB2, PIK3CG, CCN2, TGFA, IRS1, CDK8, CARD11, MYB, DOCK1, AGTR1, P4HB, LLGL1, SRGAP1, MAP3K14, TRAF6, MORC3, MEN1, DACT3, CHEK1, ILK, EDN1, PTPN14, FMOD, CYBB, MASTL, EFNA3, CCDC88A, SNX6, FGB, PSME3, IL34, ARHGEF2, INSIG1, MUC1, PER1, STAT5A, PRKAR1A, MMP14, CRKL, EPHA2, CXCR4, HDAC2, PIAS3, NR1H3, CTBP1, RAB1B, HNRNPA1, PTPN9, SHC1, BMP6, COL10A1, CXCL12, IL13, PKN2, PPM1A, RNF2, TWF1, ZNF611, TXNIP, CHRM1, WNT7A, PTK2B, LIN28B, TFAM, MAP2K7, DAPK3, COL3A1, RASSF1, SECISBP2, RAN, PDCD10, ITGB1, GRM4, TYMS, NFIB, CHD9, SIX2, SNCA, FLOT1, PCBP1, L1CAM, ERBB4, TSPYL2, VLDLR, RHOA, NR4A2, SATB2, CAV1, STK4, RASSF5, MDM4, ITCH, GPC5, NFIA, TFAP2A, HMGA1, HDGF, APOA5, CTNND1, MTDH, BTRC, HAS2, STK11, PTEN, DYRK1A, MSC, AGO4, SRCIN1, BCL2, PRKACB, PRDX3, SNAI2, RHO, KCMF1, TLR7, DCUN1D2, ABL1, AIP, PDE4B, PCNA, ESRRA, PDIA3, CEBPB, HRAS, CXCL10, IGF1, CALCR, MAP3K1, TRPS1, TRIM32, NR2E1, IGF2, ID1, FASLG, TAB2, MYD88, MEF2C, BRCA1, PICALM, TRADD, NRAS, EYA1, HMGB1, TRIM8, GDF5, ESR2, HNF4A, FGFR1, HNF4G, MAPK7, FOXN3, HIVEP2, H2AX, DVL1, MYCBP, PBRM1, SFRP2, ROCK1, SET, RAC1, CLU, IL18, LRIF1, SMURF1

Column: mmc5.xlsx-TotalGO-Unnamed_394
Caption: Multimedia component 5
Genes (170): BRCA2, GATA3, RUNX1, ROCK1, SNCA, JPH2, MAGEA2, MBNL3, HNRNPU, ITGA5, E2F1, MED13, PROX1, RHOBTB1, BMP1, BTK, SMARCD1, NR1H4, ZNF248, CDC42, IRF4, CASP8, IL17A, HIVEP2, CCND3, PTTG1, RBBP8, GSTP1, FASN, CLU, KLF13, HOXA1, NPNT, GDNF, IRF7, IRF9, XRCC5, MN1, DMD, PTPN11, AMOT, ACKR3, CRIM1, HSF2, PKNOX1, IFI27, CISH, METTL3, NR4A2, SMAD5, MAMDC2, DNMT1, ELF5, ADAM9, BCL2, SSX2IP, JARID2, IMPDH2, RUNX3, PRKCE, CENPF, NCOA1, MDM4, YES1, SLC33A1, THRB, MASTL, CREB1, COMMD1, NFAT5, IL18, POU2F1, MTPN, DEK, ACVR1B, BCL11A, UPF2, SLIT3, BCL10, KLF11, SP7, GNAI3, DAXX, INSIG1, ERN1, CSF1, JUN, CRTC1, RASGRP1, CPEB1, FOXM1, TBXA2R, LCORL, TAB3, ANO1, RASSF2, MYD88, SMAD1, PLAUR, ATG5, BMP2, HOXD8, IL13, CD44, STOML2, IARS1, FEN1, IL25, FASLG, CXCL8, MTDH, RAB1A, SOCS2, BTRC, TFRC, NRF1, HOXA9, ARHGEF2, UBQLN1, PPP2R2A, TYMS, PRDX6, LZTS1, TGIF1, ARF4, RAB11FIP2, RABEP1, CYLD, LDOC1, SKP2, DKK2, COPS8, NKX3-1, SFPQ, RNASEL, HIF1A, ROS1, S100PBP, G3BP2, SET, MAP3K9, CDKN2A, KREMEN2, BMP7, OTUD7B, PDCD4, PTGER4, MITF, BMI1, KSR1, PAX3, SHC1, RAB27A, SATB2, TRIM32, ZFPM2, DEDD, DICER1, ARIH2, FGF8, ITIH5, E2F2, ONECUT2, PIK3C2B, HMGB2, NFKBIB, BMPR1B, FOXP3, EGLN1, EFNA3

Column: mmc5.xlsx-TotalGO-Unnamed_395
Caption: Multimedia component 5
Genes (166): ERN1, ADAR, ULBP2, HOXA10, TNFAIP3, PTK2B, HSPA1B, RUNX3, TFRC, BBC3, WNT1, INTS6, CA2, ERBB4, RAN, DEDD, ZNF611, HTR1B, NR1H4, PLXNB1, GDNF, DMD, GAS1, SDC4, MEF2A, EGLN1, MECP2, YAP1, EYA1, AKT1, TGIF1, FSTL1, ID1, RUNX2, CD24, ANK3, MAP2K7, TACC1, TYMS, RBAK, RAB13, TFAM, HNRNPK, ETS1, UBE2C, MAP3K1, SMAD4, HDAC9, WNK1, GRM4, TMEM92, ARF4, DMAC2L, SNCA, LCORL, NRP2, FKBP1B, BRCA1, CUL5, IRF5, BACH1, FGFR3, NFIA, FOXN3, PROX1, XRCC5, SNAI2, TNF, PTTG1, RPL11, MAP2K1, SIX2, SIRPA, DPYD, RAB5A, DVL1, FGFR1, MAP3K12, DOCK1, IRS1, JAK3, NABP1, ELAVL1, ACVR1B, HERC4, FGFR2, RELA, LGR4, TXNIP, BCL6, PRDM1, PTP4A3, MAD2L1, IRF2, NTN4, NCOR2, ZFP36, WWC1, PGR, RET, RASSF2, NCOA3, PCBP1, MDM4, TREM2, PRKCB, DLL1, CCDC88A, FOXG1, QKI, HAS2, ILK, PRKCH, TCF21, POU2F1, SUZ12, SPRED2, ING5, ANXA1, CASR, LOXL2, GLI3, FGFRL1, STK40, MYCBP, CARD11, TCF7, FASLG, SNAI3, SLC26A3, PIK3C2B, CRTC1, IDH1, RHOBTB1, FGB, FOS, PA2G4, TCF12, TP53INP1, GNAI2, HOXD8, CPEB2, AIFM3, CASP3, SRSF11, MAP2K3, HDGF, ACTR2, S100B, RASA1, ZNF254, ETS2, RPTOR, BTK, BECN1, PTP4A1, MYD88, GPC3, FOXO1, MAPK7, TNFRSF11A, ENG, IRF7, RBBP4, MAP4K4, CRIM1

Column: mmc5.xlsx-TotalGO-Unnamed_396
Caption: Multimedia component 5
Genes (172): MAPK9, STOML2, CCDC88A, SOCS6, TOPORS, BCL2L1, BCL2, ERN1, CHD4, GPM6B, BCL2L11, BMPR1A, HMGA2, JUN, SOCS2, HMGB1, CHD9, PPARA, FGB, KDM2B, FCGR2B, ATG7, CAV1, ATR, TCF21, PRKACB, GATA3, SPRED1, PROS1, GSTP1, ITGB1, SPRY2, ESR1, ABCC2, IL6R, IL10, ARF4, CLOCK, ZNF493, SOX6, FOXP3, NABP1, BMPR1B, PIK3R1, ING4, E2F2, MACC1, PTK2, BACH1, IRAK1, RHOC, ARL6IP5, TET2, ELF5, ROCK1, SEC24D, FGFR1, SGPL1, JAZF1, HPGD, HSF2, ACVR1B, STK4, DIRAS3, IRF9, FAS, SMAD4, MAGEA3, BNIP3, ERCC2, AGO1, PAK4, COL4A2, KDM5B, ATF6, RAN, SPIN1, DR1, FOXO1, PEA15, MYCN, CSNK1A1, CARD11, SNX6, TCF4, TNFSF13, DLL1, NLK, ELF4, MUC1, PPP1CC, CDK1, BCAR1, TAB3, TAB2, MAP2K3, PDCD10, UBE2C, DEK, PRKCE, POU2F1, FOXM1, ITPR1, IGFBP3, TFAP2A, SIVA1, ARHGAP26, ENG, HOXA1, TWF1, PAX6, IGF2, DDIT4, HOXD8, GDNF, RNF123, MTSS1, ZEB2, ZNF217, HNRNPD, SERPINI1, BCL6, PTTG1, MAP3K1, HADHB, FBN1, PTK2B, ATF3, EIF3A, RAD51, MN1, BAX, HUWE1, PIM1, NOD2, ICOSLG, MYCBP, FGFR2, IL18, CDKN1C, PRKAA1, FOXG1, TP73, IMPDH1, S1PR1, ARPC5, PPP1R10, FBXO31, PTPN1, PPIC, MAP3K9, FASN, APAF1, BRD7, CDX2, ACTB, BECN1, NRP2, SPRY1, ROBO1, BMPR2, IL25, LEFTY2, AGTR1, RDX, CDC42, FGF8, TAF9B, SMARCA4, CCN1, RARB, SMN1

Column: mmc5.xlsx-TotalGO-Unnamed_397
Caption: Multimedia component 5
Genes (171): TDG, CYLD, ADAM12, OLR1, FGFR2, HDAC1, SMC1A, CCND3, LRRFIP1, DIRAS3, MAP2K7, STAT5B, IRF7, TCF21, CARD11, SIAH1, PTGS2, BBC3, UBE2A, CD40, GFRA3, KSR1, MAP3K12, COL4A2, VSNL1, LASP1, SFRP4, NEDD4L, CAV1, DLL1, IL13RA1, GRIA2, TRPS1, CEP83, PAX6, AXIN2, ADAM9, IL6, MYB, MAP3K7, DDAH1, HNF4G, PRKCB, DAB2, EGLN1, CCR6, UBE2I, MEF2C, SOX6, PDGFC, E2F6, MAPK9, SRR, MAGEA2, HIF1A, BRCA2, KLF4, RELA, HIF1AN, UBE2N, LEFTY2, ETS1, ZEB2, INPP5D, TOPORS, TACSTD2, MTSS1, PLAG1, LIN28B, BDNF, SOCS1, ZBTB4, HOMEZ, TNFSF11, PSIP1, MECP2, CCL20, BMAL1, RBAK, MET, RBBP4, PTK2B, PRKCD, CEMIP, JUNB, LGR4, E2F1, DHFR, HNRNPK, CCL5, NR1H3, FOXN3, AGO4, SFPQ, TGFB2, DEK, NFATC3, MAP4K4, SREBF1, ILF3, BECN1, PAM, HNRNPA1, MEF2A, EYA1, ROCK1, NTRK3, NR5A2, HDGF, FZD7, EDN1, ID1, PROP1, CCN2, NR1H4, CD274, ATF6, BCL11A, ACTG1, AMD1, ZFPM2, PTPRO, VAV3, ZNRF3, TP53BP2, ARFIP1, PLAUR, ZNF83, CEBPB, MAP3K9, CPEB3, PICALM, PTCH1, IRS1, PIK3CD, HMGB1, FXN, FOS, YWHAG, S100A8, MED13, DAPK3, NPTX1, ESR2, POMC, ANK3, DNMT3B, CASP3, TNFAIP3, BMPR1B, NEO1, MAPK7, SATB1, MUC1, ENG, TLE4, FMR1, PDGFA, PRKCZ, ATG12, SEC24D, GSTP1, MYBL1, NFAT5, CCNL1, GADD45A, NCSTN, LOXL2, HELLS, CDKN1C, LRIG1

Column: mmc5.xlsx-TotalGO-Unnamed_398
Caption: Multimedia component 5
Genes (165): S100A9, LHCGR, NR2E1, TACSTD2, CBR4, ATR, THRB, CCN2, ABL1, TRAK1, AGPAT2, FOXP3, FMOD, FGFR1, L1CAM, RNASEL, CASP3, RASSF2, PIAS3, FOXO3, ATF3, RICTOR, CAMK2D, IL13, DRD1, SLC26A3, NKX3-1, RXRA, HOXA1, CREB5, DEDD, MMP14, NTF3, FUT8, BBC3, PRKDC, SERPINB9, DNM1L, ANK3, SOX2, PAX3, ATG7, TBK1, E2F1, CYBB, TGM2, DNAJA4, NDRG2, PTX3, IRF5, MYCN, IL10, RBBP4, PIM1, DYRK2, PTGS2, TDG, SCAI, RECK, PIK3CD, ZFPM2, CDK8, RUNX2, ESR1, EIF4G1, SPRED2, MPRIP, CPEB1, LEFTY2, YES1, IFIT2, TNFSF13, PLAG1, TLR7, CARM1, AR, APAF1, NR4A3, NR1H3, CARD11, SMAD3, MORC3, SREBF1, DYRK1A, RUNX3, NTRK3, ANKH, REST, CCNA2, HMGA1, PRKCE, NLK, DMTF1, FGA, VGLL4, TP53BP2, STAT1, COX18, TCF4, IGF1, IRF7, NR1H4, CAV1, BCL10, ILF3, SP7, NEFL, DPYSL2, TAB2, MECP2, TGFB2, POMC, SYCP1, PPP1R10, TREM2, CSF1R, DKK3, MYLIP, CENPF, RELA, PCBP1, SUZ12, PLAUR, TGFBR2, CXCL10, POU4F2, AGO1, PTPN11, BRD7, CHD9, SATB2, SRR, ERCC2, SMAD5, TRADD, YWHAG, PKN2, HOXB3, ELF4, GATA3, PSME3, BCL2, JAK2, TRIM24, GCFC2, HOXA9, EGFR, CTNNB1, HSF2, LCOR, BMI1, CEBPB, S100A8, ATF6, ACSL1, HDAC2, DLL1, ZFP42, TRIM68, FBXO11, CARD10, PTK2B, MMP3, HRAS, RNF2
